Source: Rummagene, which extracts columns of genes from supplementary tables. Genes are given as human symbols even where the study used another organism, and not in the table's order.

Genes (12): EYA4 CYTL1 CXCL14 PLPPR4 BMPER MAF LGR5 HOXA1 NEUROD1 SHH BMP2 PHOX2B
Column: fcell-09-720858.nxml--Gene_symbol
Caption: development (the related DEGs in these two GO terms are revealed in Tables 2, **3**)  Differentially expressed genes in patient iNCCs enriched in inner ear developmentLGR5BMPERSHHBMP2HOXA1MAFCYTL1CXCL14PLPPR4EYA4NEUROD1PHOX2B

Genes (10): PAX3 GAPDH NANOG SOX2 POU5F1 SOX9 TWIST1 PAX6 TFAP2A SOX10
Column: Table_1.DOCX-0-Targets
Caption: method, and GAPDH was utilized as the internal control (the primers are shown in **Supplementary Table 1**)  Click here for additional data file

Paper: PMC8379019
